Paper: PMC11913113
Gene lists read by software from the paper's tables and supplementary files (Rummagene). Names were converted to human gene symbols, whatever the organism studied; row order is not kept.

Column: dgae699.nxml-Table_1-Gene
Genes (34): IYD, TUBGCP3, TSHR, ARFGEF1, TPO, EIF1AX, GNAS, EZH1, WRN, SPOP, RGS12, DUOX1, TG, KEAP1, DICER1, THRB, KRAS, GRPEL1, WFS1, SLC26A7, DUOX2, APC, KMT2C, KDM5C, BRAF, DUOXA2, SLC26A4, HRAS, PRKAR1A, PTEN, ZNF148, SLC5A5, NRAS, RET

Column: dgae699.nxml-Table_4-Gene
Genes (42): APOA1, ABCB11, NQO2, ME1, PSMA3, PTGS2, BACH1, MGST2, AKR1C2, KRT16, S100A6, PRDX1, FECH, UGT1A1, GLRX, SRXN1, FTL, AKR1C1, TG, FTH1, GCLC, GSR, ATF3, GPX2, PRDX6, ETS1, TXN, GCLM, TBXAS1, SLC7A11, MT1B, NQO1, GSTP1, SOD1, HMOX1, ABCB6, TXNRD1, MAFG, MAPT, UGT2B7, BLVRB, GNAI2
